Source: Rummagene, which extracts columns of genes from supplementary tables. Genes are given as human symbols even where the study used another organism, and not in the table's order.

Genes (6): CCR5, CD27, ITGA1, CXCR4, CXCR3, CCR7
Column: 20050137.nxml--Unnamed_0
Caption: at these time points revealed similar patterns of adhesion molecule and chemokine receptor expression, **Table I**  Percentage of CD62Lhi and CD62Llo NP324-332/Kb-specific splenocytes expressing various adhesion molecules and chemokine receptorsMarkerLy6CCD27CD49aCD49bCD49dCCR5CCR7CXCR3CXCR4

Paper: PMC2212898
